Paper: PMC3427908
Source: Rummagene, which extracts columns of genes from supplementary tables. Genes are given as human symbols even where the study used another organism, and not in the table's order.

Column: NIHMS389420-supplement-2.xls-Diff_methylated_sites-Gene_Symbol
Genes (648): SOAT1, LTBR, SDS, FFAR2, GAS2L2, NAT8, FGFR3, SLC27A6, GPR55, ST6GAL1, EDARADD, ADGRE3, TMEM164, SLC7A11, IPO5, GP1BB, DPYSL5, ALOX5AP, CNOT12, HPS4, RAB17, APOL6, BST2, CCL2, FCER2, DPEP2, CD274, GCSAM, APOBEC3C, IL18, LSP1, CIMAP1D, GPR150, CLEC14A, H4C9, CPNE9, GBP1, FUT3, ABL2, ZFP82, SLC29A4, PLAAT2, TNFSF10, SYNJ2, SELPLG, GPR153, TMEM116, SEMA3B, SKIC3, PER2, CASP10, SP140, ARHGAP15, BHMT, AIP, FEV, LY6K, GP1BA, GIMAP5, CD79A, DOCK8, SLC25A11, PTEN, GABRD, DAPK1, ZNF577, CCR6, NLRP12, GIPC2, PTPN7, IL21R, GBP4, EMILIN1, CST7, KATNB1, FAM174C, PRELP, IL12RB2, SEMA6B, TLR7, VAMP8, MSX1, TLR9, H2BC12L, PLD4, TCF21, HOMER3, GSTA3, PRPH, DGKZ, LGALS4, PIK3CD, ARHGDIB, DMPK, NCOR2, NCF1, LRG1, LCN6, IL18BP, SLC9A2, ALX4, CALCRL, FAM107A, CCDC198, LAIR1, CFP, FCGR2A, ASGR1, AGAP1, PRSS8, ZNF254, TLCD3B, PPP1R16B, ZNF264, NCF4, CHRDL2, PGLYRP1, STAP2, HEYL, EFEMP2, CHRNE, FGF19, WAS, ARID3A, KLRG1, ISM2, ASIC4, MAG, CDCA7L, ANXA4, AVPR2, TAMALIN, SPINK2, ACTN2, ATP6V0A1, P2RX1, FTH1, RNF220, MIXL1, DLX5, VAV1, CLIC1, PLEKHF1, DHODH, BAALC, CDSN, CCL1, XBP1, FAM91A1, CD53, CMTM8, TIGD5, PECAM1, COL1A2, KLHL4, CARD8, LTB4R, CRMP1, SORBS3, PYCARD, TNNI2, RUNX3, APOBEC3G, TFR2, FERMT3, PLAAT4, ARHGAP25, CDCP1, TNFRSF10C, HSF4, BIN2, FTHL17, EMCN, PLAAT5, TUBB2B, NR1I2, ADTRP, CITED4, CTSK, MCAM, GNB5, CLIC3, SPI1, TNFRSF25, COL9A1, RCSD1, SLC2A5, B3GNT3, LPA, ANGPTL6, FCER1G, TMEM255B, KCNQ1, ELOVL3, NDUFAF2, CLDN6, ZNF22, TNFSF8, KCNMB1, PRKAG3, CHRNA6, SRPX, PTPRE, GFI1, TRIM69, TMPRSS3, CXCL10, IL19, CD6, PRX, RIPK1, ADA, CD247, NNMT, SPAG4, FBLN1, SCUBE2, SF3B5, ASGR2, IFNGR2, GRP, CLEC2D, PALM2AKAP2, PEAK3, DYRK4, IGLL1, KCNA3, NAGS, CD248, STAC, TBX1, SHROOM1, SNX20, SPATS1, KCNJ4, IL20RA, STAT3, SPON2, S100P, S100B, C1QL1, NEUROG1, PLEK, ANKRD33, STAT5A, MAP7, CPA1, TMEM171, PCED1B, SLCO4A1, ANKRD45, SYT9, AIM2, DAB2IP, DLEC1, TRAF3IP3, FOXO1, GPR84, S100A1, LPAR2, SLC1A2, FBXO2, S100A9, AIF1, SHROOM3, KL, STAP1, EVI2A, DOK3, CD37, ACRBP, DUSP2, LAT, APOBEC3B, PNPLA2, TSPAN32, FBXO44, FOXA2, CCT6A, TBX21, CBFA2T3, B4GALT1, CX3CL1, SHC3, PAQR4, TTC9B, KIAA1191, ITIH1, RASIP1, RFFL, VNN2, ARHGEF25, FARP1, NR3C1, ACTC1, P2RY11, ACSS2, CNR2, S1PR4, ANK1, SLC16A8, LIMS1, ICAM4, NFE2, FANCE, ACP1, CRIM1, ROBO4, CFAP44, POR, TMC8, MPHOSPH9, CXCL12, HNF1B, ABCG1, SNTB1, GLRX, CCL3, PMAIP1, PRICKLE2, EVL, MTM1, LIF, SLC29A1, HHIPL1, KLHL6, CD34, CYTIP, BTN3A3, GDF5, TUBB1, ARX, PGLYRP2, IL31RA, CLEC2B, PRSS1, TNFSF4, OTOF, CAMKK1, KAZALD1, MMD, CLEC4G, RASSF2, CILP2, FAM186B, GMFG, NEIL1, CCDC178, HTATIP2, RALGDS, NEK6, HBZ, DOK2, LY96, EMC4, MED21, DAPP1, ITGAM, EVI2B, DYNLT5, KREMEN1, FUT7, SLAMF8, DEGS1, CTHRC1, CRIP1, NOXA1, CD84, EMX2, SP100, CPA3, GNAZ, COL13A1, CD93, ETV7, MYO16, PKIA, CRISP2, ADAMTSL1, SYK, ITGBL1, HOXA2, EGFL7, DKK1, DNAI1, LCP2, H4C8, ADAM33, PSD4, PLXNB1, JAG2, RILP, RNH1, CPM, RBP1, CHI3L2, COL5A2, VHL, NUMBL, CETP, UTS2R, HCAR2, HOXA7, GREB1, LMX1A, RD3, ITGA10, MGST2, MRPS18C, SLC75A1, FCGR2B, C5AR2, GPR21, OSM, BICRAL, TRAK1, IRAG2, SSTR5, AK8, CBX2, CCN5, ERAS, LCE1A, LMO2, BPI, TM4SF1, PROCA1, KIF17, FYCO1, MPIG6B, CD69, BCL9L, TRIM40, PSMB8, SPINT1, TLR2, CD101, CCDC57, CR1, RFLNA, ADAM11, ANKRD13C, TEK, TIPE1, LOXL4, MYCT1, LYN, HAPLN1, LST1, GHDC, ECRG4, SPON1, CDH13, SLC7A9, GJB6, SPIB, CFC1, MRGPRX2, IRAK3, LRRC15, CFD, HDAC10, CCR7, SLPI, SELENBP1, SERPINE2, SIRPB1, MAPK1, GREM1, CTSZ, HPRT1, ARL4A, DEFB1, FKBP10, TIPE2, IFITM1, MAP4K1, CORO6, FGD2, IL1B, IPCEF1, S100A4, CD52, PAXX, HK2, SLC44A2, ACSM1, AFF3, RAB5IF, KLF1, SUSD3, H4C13, CNN1, MYADM, SCG5, MS4A6A, PRRT1, SNRPN, MRPL55, SCRG1, FERD3L, ALDH1A3, PHKG1, HAS3, MEST, MRGPRF, ZNF3, TREML1, LIMD2, TRPV3, CAVIN2, SLC16A14, PHLDA1, SOCS2, CCNA1, VAMP5, ACSM3, CRYGN, IL1R2, HENMT1, HOXB1, RARA, MRPS26, CACNG4, CD28, CTNNA1, ITGAX, PYY, CSPG5, TOP1MT, COL14A1, CD79B, GNG13, FCMR, TSPAN16, AVP, ADGRG3, TAGAP, UGT3A1, AHR, CNTFR, CDKN2B, MGP, SH2D2A, NXN, MIA, SNORC, LACTB, LOXL3, KLHL21, NDUFS5, LRRFIP1, IL17RE, MAB21L3, PTCD2, PRKAA2, ICAM3, FAM180A, PARVG, WFIKKN1, CSF3R, TMEM59L, KCND3, PHLDA2, GJA5, P2RY14, PTPRC, HMGN1, FOXL1, RSPH9, PCYT1B, RASGRP2, KBTBD4, PVR, SOCS3, CTSA, TMC4, SLC22A8, PDZD2, MGAT1, CCRL2, CHRDL1, HMGA1, BBLN, HLA-DRA, H3C6, CHRNB1, GNA15, CAPG, TNFRSF1B, FOXI1, A4GALT, AQP12A, CRHBP, FMO2, NTRK2, IGFBP2, TRPM6, SPATC1, OGFR, SOD3, PLCD1, GPR160, ABCC1, LCP1, FBXO17, COL16A1, PITPNM2, TNF, LCTL, C16orf54, NCKAP1L, MAP4K2, PODXL, CRYAA, COL6A3, EMILIN3, APCDD1, U2AF1L4, SLA, IL27, MUC5B, PRR5, NOD2, ASPA, GFRAL, HPS3, FAR2, GFOD1, NCF2, TNFSF13B, TNFRSF14, DISP1, LY75, CYBA, PON3, WNT10B, GIPR, MPG, PDHX, GFI1B, PTAFR, LAMP5, TIMP4, TCP11, KCNA1, H6PD, KCNK17
